Paper: PMC4786130
Gene lists read by software from the paper's tables and supplementary files (Rummagene). Names were converted to human gene symbols, whatever the organism studied; row order is not kept.

Column: pone.0149086.s003.csv--ID
Caption: expressions for lists of genes and phenotypes for real data analysis in S2 and **S3**  Phenotype data for real data analysis.(CSV)  Click here for additional data file
Genes (14): HDAC10, HDAC2, HDAC3, HDAC4, HDAC5, HDAC6, HDAC8, HDAC9, MT-ND1, MT-ND2, MT-ND3, MT-ND4, MT-ND5, MT-ND6
